Paper: PMC3695516
Source: Rummagene, which extracts columns of genes from supplementary tables. Genes are given as human symbols even where the study used another organism, and not in the table's order.

Column: supp_gkt259_nar-00064-v-2013-File007.docx-6-ID
Caption: Supplementary Data
Genes (976): AAR2, AASDH, ABCA1, ABCB10, ABCF1, ABHD14A-ACY1, ABHD17A, ABTB1, ACOT13, ACTL9, ACTN4, ADA2, ADAM28, ADAM8, ADAMTS16, ADARB1, ADGRA2, ADGRG3, ADPRS, ADRA1A, AGAP3, AGO1, AHNAK, AKAP9, ALDH1A3, ALDH1L1, ALOX5AP, AMZ1, ANGEL1, ANGPT2, ANGPTL2, ANKRD35, ANO5, ANP32E, ANXA2R, AP2A1, AP2S1, AP4M1, AP5S1, APAF1, APC, APOL5, APP, APPBP2, APPL2, ARAP3, ARB2A, ARF3, ARHGEF12, ARHGEF4, ARID1B, ARID2, ARL3, ARRDC3, ARSI, ASAP1, ASB1, ASB8, ASPG, ATAD2, ATG2A, ATG7, ATP5MJ, ATP6V0E1, ATP6V1C2, ATPAF2, ATXN2L, AUH, AZI2, BACH2, BAG6, BAIAP3, BANP, BBC3, BCAP31, BCAR1, BCL3, BCL9L, BCLAF1, BCOR, BCR, BHLHE40, BIRC6, BLOC1S4, BMP10, BNIP3L, BORCS5, BRAP, BRD3, BROX, BTBD1, BTBD10, BTG1, C12orf57, C15orf61, C16orf46, C20orf144, C2CD2L, C2orf42, CA13, CABIN1, CACNA1C, CACNB3, CACUL1, CALML4, CAMKK1, CAMKMT, CAPNS1, CAPZA2, CARD10, CATSPER1, CBARP, CBLL1, CBX4, CBX6, CBX7, CBX8, CCDC117, CCDC159, CCDC28A, CCDC50, CCDC63, CCDC91, CCDC97, CCND3, CCNK, CCNP, CCNT1, CD55, CD63, CD7, CDC42EP1, CDC45, CDH17, CDK13, CDK2AP2, CDON, CEBPB, CENATAC, CENPC, CEP43, CEP83, CERK, CERT1, CFAP92, CHAC1, CHD3, CHIC2, CHP1, CHPF, CHRAC1, CIB4, CIC, CITED2, CLASP2, CLBA1, CLIC4, CLN8, CLP1, CLTC, CLUH, CLXN, CNOT2, CNOT8, CNPPD1, COA1, COL6A3, COLGALT1, CORO2B, CP, CPA1, CPA5, CPEB2, CPNE8, CPQ, CRABP1, CRACR2A, CRBN, CREBL2, CRELD2, CRISPLD1, CRTC2, CRY2, CSAD, CSNK1G2, CSNK2B, CSRNP1, CTBP1, CTDSP2, CTF1, CTIF, CTNNBL1, CUL7, CUTC, CXCL12, CXXC5, CYBA, CYC1, CYCS, CYGB, CYP26B1, CYP27C1, CYP7B1, CYSTM1, DAB2, DACT3, DAZAP2, DBP, DCAKD, DCP1B, DDIT4, DDX20, DENR, DEPTOR, DHRS3, DHTKD1, DHX33, DHX40, DHX8, DIABLO, DIO3, DIP2B, DISC1, DMAC2L, DNAJB6, DNAJC5B, DNAJC6, DNMT3A, DOCK5, DPY19L3, DPYSL2, DRAP1, DSCC1, DTNBP1, DUSP10, DUSP11, DUSP4, DYNLT4, DYNLT5, EAPP, EBF3, ECE1, ECI1, EEA1, EEF1E1, EEF2K, EGFL7, EHBP1L1, EIF2B3, EIF2D, EIF4B, EIF4EBP1, EIF4EBP2, ELF4, ELK3, ELL, ELN, ELOA, ELOVL6, ELP5, EML4, ENG, EPAS1, EPC2, EPM2A, ERCC1, ERF, ERLEC1, ESYT1, ETF1, ETNK1, ETS1, ETV4, EXO1, EXOSC5, EXT1, EYA1, FAM135A, FAM156B, FAM167A, FAM43A, FAM53B, FAM8A1, FANCE, FAR1, FBRS, FBXO32, FBXO46, FCGR2A, FCHO2, FCN2, FEZF1, FGD2, FGD5, FGFRL1, FIBP, FIS1, FKBP5, FKBP9, FLT4, FLYWCH1, FMNL3, FNBP4, FNTA, FOS, FOXJ2, FOXO3, FOXP1, FOXP4, FRAT1, FRAT2, FTH1, FTL, FUBP1, FUZ, FZD9, G6PC3, GAL, GALNT15, GARIN4, GARRE1, GAS1, GAS2L1, GCLC, GDF6, GEMIN5, GEMIN8, GGA2, GGCX, GJD2, GLI1, GLRX2, GMFG, GNA12, GNB1, GNB2, GNG4, GNL2, GOT2, GPAT4, GPBP1, GPC4, GPR146, GPR19, GPR68, GPSM1, GRB7, GSG1, GSR, GSTA4, GSTP1, GTPBP1, GTSE1, GUCA1B, GVQW3, GXYLT1, H2AC6, H3-3A, HARBI1, HAS2, HBP1, HDDC2, HEBP2, HECW2, HENMT1, HES1, HEXIM1, HEY1, HEY2, HGF, HIBADH, HIC1, HLX, HMGB2, HMOX2, HNRNPM, HOOK2, HPN, HS3ST4, HSF2BP, HSPA8, HTR2A, HUS1, HVCN1, HYAL3, IBA57, ICE2, ICOSLG, IDH3G, IFNGR2, IFT20, IFT70A, IGF2BP3, IGSF21, IGSF22, IL1R1, IL31RA, ILK, ING3, INHBA, INO80C, INO80E, INPP5K, INSC, INSIG2, INSR, INSRR, IREB2, IRF2BP2, IRF2BPL, IRF6, ISYNA1, ITGB5, ITPKB, JADE2, JDP2, JPH1, JUNB, JUND, JUP, KANK2, KAT2B, KAT6A, KCNT2, KCTD20, KDM3B, KDM4B, KIAA0753, KIZ, KLF10, KLF15, KLF9, KLHDC10, KLHDC2, KLHDC3, KMT2D, KPNB1, KRI1, KRT18, KRT7, KXD1, LAGE3, LAMTOR1, LAP3, LASP1, LCTL, LDLRAD3, LDLRAD4, LGALS3, LHCGR, LHFPL6, LIF, LIN54, LIPE, LMO2, LNPEP, LNPK, LNX1, LOC124900286, LPIN1, LRRC15, LRRC27, LRRFIP2, LRRK1, LTAP1, LTBP4, LYL1, LZTS1, MACIR, MADCAM1, MAFK, MAN2A2, MAP3K12, MAP3K13, MAP3K8, MAPK1IP1L, MAPRE2, MAST2, MASTL, MAZ, MBD5, MBOAT7, MCM4, MECOM, MEIS1, MEIS2, MEMO1, MEPCE, METTL25, METTL27, METTL8, MFN2, MFNG, MID1IP1, MIDEAS, MIOS, MKRN1, MLLT1, MLN, MLXIP, MMP16, MMUT, MN1, MNT, MOSPD1, MRPS28, MTA2, MTCH1, MTF2, MTHFR, MTMR14, MUC2, MYC, MYL6B, MYO16, MYO1B, MYT1, NAA20, NAB2, NABP1, NADK2, NAMPT, NAP1L5, NARF, NCOA3, NCOR2, NCS1, NDFIP2, NDRG1, NDUFS2, NDUFV2, NECAP2, NEK1, NES, NFATC2, NFIA, NFKB1, NIBAN3, NKD2, NOCT, NR1D1, NR2F1, NR3C1, NRSN2, NTMT1, NUGGC, NUP133, NUP58, NUPR1, OGA, OGFOD2, OGT, OMA1, OPALIN, OSBPL2, OSBPL6, OSR2, OSTN, OTOL1, OTUD1, PABPC1, PAFAH2, PAPPA, PARD6A, PARP1, PARP14, PCBP2, PCDH1, PCMT1, PCMTD1, PCMTD2, PDE3B, PDGFC, PDGFRB, PDGFRL, PDIA3, PDIA5, PDK1, PDK4, PDS5A, PEDS1-UBE2V1, PENK, PER1, PFDN4, PFN3, PGAP1, PGF, PGK1, PGPEP1L, PHF3, PHIP, PHLPP1, PHPT1, PIDD1, PIERCE1, PIGP, PIH1D1, PIK3IP1, PIM3, PIMREG, PIP4K2A, PITPNC1, PITRM1, PKM, PKNOX1, PKP1, PLA2G4A, PLA2G4C, PLA2G4D, PLB1, PLEKHH3, PLEKHM3, PLK3, PLTP, PLXDC2, PLXNA2, PNRC1, POU3F3, PPIF, PPM1D, PPM1G, PPOX, PPP1CC, PPP1R21, PPP1R35, PPP1R3D, PPP2R5B, PPP4C, PRDX4, PRDX6, PRKAG2, PRKAR2A, PRKCD, PRKCE, PRKRIP1, PRMT3, PRRT3, PRSS55, PRX, PSAP, PSMA1, PSMA7, PSMD3, PSMG4, PTBP3, PTP4A2, PTPN14, PUM1, PURB, PXDN, PYCR2, PYROXD2, R3HDM4, RAB31, RAB6A, RAB7A, RAB8A, RABGEF1, RAD21, RADX, RAI14, RALGDS, RANBP3, RAP2A, RAPGEF2, RARS1, RASA3, RASGEF1A, RASSF8, RASSF9, RBBP8, RBFOX2, RBM17, RBM22, RBM45, RBPJ, RC3H1, RCN3, RELT, RFC2, RFESD, RFK, RFXAP, RGS9, RHOB, RICTOR, RIOK3, RLF, RLIM, RNF11, RPH3A, RPIA, RPL7L1, RPRD1A, RPS16, RPS27L, RRM2B, RSAD1, RSBN1L, RTKN, RTP5, RUNX1T1, RUSC2, S100A16, SAP30, SAR1A, SBF2, SCARA5, SCARB1, SCLT1, SCOC, SDK2, SEC13, SEC14L1, SECISBP2, SECISBP2L, SEMA3E, SEMA4C, SEMA5B, SEMA7A, SEPSECS, SEPTIN10, SEPTIN9, SERINC2, SERINC3, SERPINE1, SERTAD2, SESTD1, SF3A3, SFXN1, SH3BP5L, SH3D19, SH3TC1, SIDT2, SIGLEC9, SIVA1, SKIDA1, SKIL, SLC10A3, SLC12A6, SLC16A1, SLC19A1, SLC1A5, SLC22A4, SLC25A16, SLC25A45, SLC29A4, SLC2A4RG, SLC2A9, SLC35B3, SLC35E3, SLC38A10, SLC38A2, SLC39A13, SLC39A6, SLC44A3, SLC66A1, SLC6A19, SLC6A6, SMAD3, SMAD7, SMARCD2, SMIM14, SMIM24, SMOX, SMPDL3A, SMURF2, SNAI2, SNRPA1, SNRPE, SNTG1, SNU13, SOCS2, SOCS3, SOCS6, SORL1, SOX12, SP3, SPACA3, SPACA5, SPAST, SPATA2, SPATA2L, SPC24, SPCS2, SPOP, SPRED2, SPRY1, SPRY2, SPRYD7, SPTY2D1, SQSTM1, SREBF2, SRSF7, SSU72, ST18, STAG2, STAMBPL1, STARD10, STARD4, STARD5, STAT3, STAT4, STK11, STK17A, STK38, STK40, STN1, STOML1, STX18, SUB1, SULT2B1, SUN2, SUPT3H, SUSD2, SYNCRIP, SYNJ2, TAB1, TACC2, TAF4, TARBP1, TBC1D15, TBC1D17, TBC1D19, TBCD, TBL1X, TBPL1, TBX15, TCEA2, TEAD3, TENM3, TENT5A, TEX2, TFDP2, TFPI, TFR2, TGFBR2, TGFBR3, TGM2, THBS1, TIAM2, TICAM1, TIGAR, TIMM9, TIMP2, TM2D3, TM9SF3, TMEM100, TMEM127, TMEM170A, TMEM222, TMEM41A, TMEM41B, TMEM44, TMEM50B, TNFRSF10B, TNFRSF1A, TNFSF8, TNIP1, TNPO1, TNRC18, TNS1, TNS2, TNS3, TOB1, TOB2, TONSL, TPCN1, TPGS1, TPM4, TPRG1, TPRG1L, TPST1, TRA2B, TRAPPC10, TRHR, TRIB1, TRIM23, TRIM27, TRIM55, TSC1, TSC22D4, TSFM, TSHZ3, TSKU, TSLIG3B, TTI2, TUBA1B, TUT1, TXN2, TYRO3, TYW5, UBA2, UBA6, UBALD1, UBALD2, UBASH3B, UBB, UBE2B, UBE2D2, UBE2N, UBE2Z, UBE3C, UBL7, UGP2, ULK1, UNC13A, UNCX, USH2A, USP25, USP3, VAPB, VARS1, VAV2, VCPKMT, VIRMA, VPS13D, VPS18, VPS37B, VPS41, WASHC4, WBP2, WDFY1, WDR35, WDR37, WDR48, WNT10A, WNT7B, WSB1, WWC1, XPO7, YIPF4, YPEL3, YPEL5, YTHDC1, YWHAB, YWHAQ, YY1, ZBTB2, ZBTB33, ZBTB35, ZBTB46, ZBTB7B, ZER1, ZFAND3, ZFP36, ZFP36L1, ZFX, ZHX1, ZKSCAN2, ZMIZ1, ZMPSTE24, ZNF250, ZNF268, ZNF277, ZNF282, ZNF33B, ZNF395, ZNF407, ZNF425, ZNF446, ZNF516, ZNF517, ZNF521, ZNF544, ZNF557, ZNF575, ZNF692, ZNF697, ZNF704, ZNF710, ZNF839, ZNHIT1, ZNRF3, ZSWIM4, ZZEF1

Column: supp_gkt259_nar-00064-v-2013-File007.docx-6-SYMBOL
Caption: Supplementary Data
Genes (797): AAR2, AASDH, ABCA1, ABCB10, ABCF1, ABHD14A-ACY1, ABHD17A, ABTB1, ACOT13, ACTN4, ADA2, ADAM28, ADAM8, ADAMTS16, ADARB1, ADGRA2, ADGRG3, ADPRS, ADRA1A, AGAP3, AGO1, AHNAK, AKAP9, ALDH1A3, ALDH1L1, ALOX5AP, AMZ1, ANGPT2, ANGPTL2, ANKRD35, ANO5, ANP32E, ANXA2R, AP4M1, AP5S1, APC, APOL5, APP, ARAP3, ARB2A, ARF3, ARHGEF12, ARHGEF4, ARID1B, ARID2, ARL3, ARRDC3, ASAP1, ASB1, ASPG, ATAD2, ATG2A, ATG7, ATP5MJ, ATP6V0E1, ATP6V1C2, ATPAF2, ATXN2L, AUH, AZI2, BACH2, BAG6, BAIAP3, BANP, BCAP31, BCAR1, BCL3, BCLAF1, BCOR, BCR, BHLHE40, BIRC6, BLOC1S4, BMP10, BNIP3L, BORCS5, BRD3, BROX, BTBD1, BTBD10, C12orf57, C15orf61, C16orf46, C20orf144, C2orf42, CABIN1, CACNA1C, CACUL1, CALML4, CAMKK1, CAMKMT, CAPNS1, CAPZA2, CARD10, CATSPER1, CBARP, CBLL1, CBX4, CBX6, CBX7, CBX8, CCDC117, CCDC159, CCDC28A, CCDC50, CCND3, CCNT1, CD55, CDC42EP1, CDC45, CDH17, CDK13, CDK2AP2, CEBPB, CENATAC, CENPC, CEP43, CERK, CERT1, CFAP92, CHAC1, CHD3, CHIC2, CHP1, CHPF, CIB4, CIC, CITED2, CLASP2, CLBA1, CLIC4, CLN8, CLTC, CLXN, CNOT8, CNPPD1, COA1, COL6A3, CORO2B, CP, CPA1, CPA5, CPEB2, CPQ, CRABP1, CRBN, CREBL2, CRELD2, CRISPLD1, CRTC2, CRY2, CSAD, CSNK1G2, CSNK2B, CSRNP1, CTBP1, CTDSP2, CTF1, CTIF, CTNNBL1, CUL7, CUTC, CXCL12, CYC1, CYCS, CYP26B1, CYP27C1, CYP7B1, CYSTM1, DACT3, DAZAP2, DCP1B, DDIT4, DDX20, DENR, DEPTOR, DHRS3, DHTKD1, DHX33, DIABLO, DISC1, DNAJB6, DNAJC6, DNMT3A, DOCK5, DPYSL2, DRAP1, DSCC1, DTNBP1, DUSP10, DUSP11, DUSP14, DUSP4, DYNLT5, EBF3, ECE1, ECI1, EEF1E1, EEF2K, EGFL7, EHBP1L1, EIF2B3, EIF2D, EIF4B, EIF4EBP1, EIF4EBP2, ELF4, ELN, ELOA, ELOVL6, ELP5, EML4, ENG, EPAS1, EPC2, EPM2A, ERLEC1, ETF1, ETNK1, ETS1, EXO1, EXT1, EYA1, FAM135A, FAM167A, FAM43A, FAM53B, FAM8A1, FANCE, FAR1, FBRS, FBXO32, FCGR2A, FCHO2, FCN2, FEZF1, FGD2, FGD5, FGFRL1, FIBP, FIS1, FKBP5, FKBP9, FLT4, FLYWCH1, FNBP4, FNTA, FOXO3, FOXP1, FOXP4, FRAT1, FRAT2, FTH1, FTL, FUBP1, FZD9, GAL, GALNT15, GARIN4, GAS1, GAS2L1, GDF6, GEMIN5, GEMIN8, GGA2, GGCX, GGNBP2, GJD2, GLRX2, GNA12, GNB1, GNB2, GNG4, GNL2, GOT2, GPC4, GPR146, GPSM1, GRB7, GSG1, GSR, GSTA4, GSTP1, GTPBP1, GTSE1, GUCA1B, GXYLT1, H2AC6, H3-3A, HARBI1, HBP1, HDDC2, HEBP2, HECW2, HENMT1, HES1, HEY2, HGF, HIBADH, HLX, HMGB2, HMOX2, HS3ST4, HSF2BP, HSPA8, HTR2A, HUS1, HVCN1, HYAL3, IBA57, ICE2, ICOSLG, IDH3G, IFNGR2, IFT70A, IGF2BP3, IGSF21, IL1R1, IL31RA, ILK, ING3, INHBA, INO80C, INO80E, INPP5K, INSC, INSIG2, INSRR, IREB2, IRF2BP2, IRF2BPL, IRF6, ITGB5, ITPKB, JADE2, JPH1, JUP, KAT2B, KAT6A, KCNT2, KCTD20, KDM3B, KIZ, KLF10, KLF15, KLF9, KLHDC10, KLHDC2, KLHDC3, KPNB1, KRI1, KRT18, KRT7, KXD1, LAGE3, LAMTOR1, LAP3, LASP1, LCTL, LDLRAD3, LDLRAD4, LHCGR, LHFPL6, LIF, LIN54, LMO2, LNPEP, LNPK, LNX1, LPIN1, LRRC15, LRRC27, LRRFIP2, LRRK1, LTAP1, LZTS1, MACIR, MAFK, MAN2A2, MAP3K13, MAP3K8, MAPRE2, MAST2, MASTL, MBD5, MBOAT7, MCM4, MEIS1, MEIS2, MEMO1, MEPCE, METTL25, METTL27, METTL8, MFN2, MFNG, MID1IP1, MIDEAS, MIOS, MKRN1, MLN, MMP16, MMUT, MN1, MNT, MOSPD1, MRPS28, MTA2, MTCH1, MTF2, MTHFR, MTMR14, MUC2, MYC, MYO16, MYO1B, MYT1, NAA20, NABP1, NADK2, NAP1L5, NARF, NCOA3, NCOR2, NCS1, NDFIP2, NDRG1, NDUFS2, NDUFV2, NECAP2, NEK1, NES, NFATC2, NFIA, NFKB1, NKD2, NOCT, NR1D1, NR2F1, NR3C1, NRSN2, NTMT1, NUGGC, NUP133, NUP58, NUPR1, OGA, OGFOD2, OGT, OMA1, OPALIN, ORAI1, OSBPL2, OSBPL6, OSTN, OTUD1, PABPC1, PAFAH2, PAPPA, PARD6A, PARP1, PARP14, PCBP2, PCDH1, PCMT1, PCMTD1, PDE3B, PDGFC, PDGFRB, PDGFRL, PDIA3, PDIA5, PDK1, PDK4, PDS5A, PEDS1-UBE2V1, PFDN4, PFN3, PGAP1, PGK1, PGPEP1L, PHF3, PHIP, PHLPP1, PHPT1, PIDD1, PIERCE1, PIGP, PIK3IP1, PIM3, PIP4K2A, PITRM1, PKM, PKNOX1, PKP1, PLA2G4A, PLB1, PLEKHM3, PLK3, PLTP, PLXDC2, PLXNA2, PNRC1, POU3F3, PPIF, PPM1D, PPM1G, PPOX, PPP1CC, PPP1R21, PPP1R35, PPP1R3D, PPP2R5B, PPP4C, PRDX4, PRDX6, PRKAG2, PRKAR2A, PRKCD, PRKCE, PRKRIP1, PRMT3, PRRT3, PRSS55, PSAP, PSMA1, PSMA7, PSMD3, PSMG4, PTBP3, PTP4A2, PTPN14, PUM1, PURB, PXDN, PYCR2, PYROXD2, R3HDM4, RAB6A, RAB7A, RABGEF1, RAD21, RADX, RAI14, RALGDS, RAP2A, RARS1, RASA3, RASGEF1A, RBBP8, RBFOX2, RBM17, RBM22, RBM45, RBPJ, RC3H1, RFC2, RFESD, RFK, RFXAP, RHOB, RICTOR, RIOK3, RLF, RLIM, RNF11, RPIA, RPL7L1, RPRD1A, RPS27L, RRM2B, RSAD1, RSBN1L, RTKN, RUNX1T1, RUSC2, S100A16, SAP30, SAR1A, SBF2, SCARA5, SCARB1, SCLT1, SCOC, SCX, SDK2, SEC13, SECISBP2, SEMA3E, SEMA4C, SEMA5B, SEMA7A, SEPSECS, SERINC2, SERINC3, SERPINE1, SERTAD2, SESTD1, SF3A3, SFXN1, SH3BP5L, SH3D19, SH3TC1, SIDT2, SIGLEC9, SKIDA1, SKIL, SLC10A3, SLC12A6, SLC16A1, SLC19A1, SLC22A4, SLC25A16, SLC25A45, SLC29A4, SLC2A4RG, SLC2A9, SLC35B3, SLC38A10, SLC44A3, SLC66A1, SLC6A19, SLC6A6, SMAD3, SMAD7, SMIM14, SMIM24, SMOX, SMPDL3A, SNAI2, SNRPA1, SNRPE, SNU13, SOCS2, SOCS6, SORL1, SOX12, SP3, SPACA3, SPAST, SPATA2, SPATA2L, SPCS2, SPOP, SPRED2, SPRY1, SPRY2, SPRYD7, SPTY2D1, SQSTM1, SREBF2, SRSF7, SSU72, STAG2, STAMBPL1, STARD4, STARD5, STAT3, STAT4, STK17A, STK38, STK40, STOML1, STX18, SUB1, SUN2, SUPT3H, SUSD2, SYNCRIP, SYNJ2, TAB1, TACC2, TAF4, TARBP1, TBC1D15, TBC1D19, TBL1X, TBPL1, TBX15, TCEA2, TEAD3, TENT5A, TFDP2, TFPI, TFR2, TGFBR2, TGFBR3, TGM2, THBS1, TIAM2, TIGAR, TIMM9, TIMP2, TM2D3, TM9SF3, TMEM127, TMEM170A, TMEM222, TMEM41A, TMEM41B, TMEM44, TMEM50B, TNFRSF10B, TNFRSF1A, TNFSF8, TNPO1, TNRC18, TNS1, TNS3, TOB2, TONSL, TPCN1, TPGS1, TPRG1, TPRG1L, TPST1, TRA2B, TRAPPC10, TRHR, TRIM23, TRIM27, TRIM55, TSC1, TSC22D4, TSFM, TSHZ3, TSKU, TSLIG3B, TUT1, TXN2, TYRO3, TYW5, UBA6, UBALD1, UBALD2, UBASH3B, UBB, UBE2B, UBE2Z, UBE3C, UBL7, UGP2, UHRF1, ULK1, UNCX, USH2A, USP25, VAPB, VARS1, VAV2, VCPKMT, VIRMA, VPS13D, VPS18, VPS37B, VPS41, WDFY1, WDR35, WDR37, WDR48, WNT10A, WNT7B, WSB1, WWC1, XPO7, YIPF4, YPEL5, YTHDC1, YWHAB, YWHAQ, YY1, ZBTB2, ZBTB33, ZBTB46, ZBTB7B, ZER1, ZFAND3, ZFX, ZHX1, ZMIZ1, ZMPSTE24, ZNF277, ZNF282, ZNF33B, ZNF395, ZNF407, ZNF425, ZNF692, ZNF697, ZNF704, ZNF710, ZNF839, ZNHIT1, ZNHIT3, ZNRF3, ZSWIM4, ZZEF1

Column: gkt259.nxml--Nearest_gene
Caption: contained a local PSAM motif score within the top 0.1% of all possible 7mers (**Table 2**)  Consistent ChIP-seq peaks near genesNFIATPRG1LBROXRBM17PSMA1ZBTB16NAB2TPCN1BTG1KLHDC2KIAA0586BAHCC1DHX8DHX40SPOPPHLPP1LTBP4JUNBFBXO46BBC3FUZSPASTARHGAP25PCMTD2HSF2BPPIGPC21orf77CBX7CECR3FOXP1MAML3YTHDC1UBE2BPOLKNR3C1GPANK1CCDC28AFAM8A1DTNBP1RUNX2CITED2PRKRIP1ELNCBLL1FOXP2FOXK1HIBADHTHSD7ATNRC18PVT1ZNF395FNTAOSR2TNFRSF10BFBXO32ASAP1BRD3TBL1X
Genes (55): ARHGAP25, ASAP1, BAHCC1, BBC3, BRD3, BROX, BTG1, CBLL1, CBX7, CCDC28A, CITED2, DHX40, DHX8, DTNBP1, ELN, FAM8A1, FBXO32, FBXO46, FNTA, FOXK1, FOXP1, FOXP2, FUZ, GPANK1, HIBADH, HSF2BP, JUNB, KIAA0586, KLHDC2, LTBP4, MAML3, NAB2, NFIA, NR3C1, OSR2, PCMTD2, PHLPP1, PIGP, POLK, PRKRIP1, PSMA1, RBM17, RUNX2, SPAST, SPOP, TBL1X, THSD7A, TNFRSF10B, TNRC18, TPCN1, TPRG1L, UBE2B, YTHDC1, ZBTB16, ZNF395

Column: gkt259.pdf-5-Nearest
Genes (44): ARHGAP25, BAHCC1, BBC3, BROX, BTG1, CBLL1, CBX7, CCDC28A, CITED2, DHX40, DHX8, DTNBP1, ELN, FAM8A1, FBXO46, FOXK1, FOXP1, FOXP2, FUZ, GPANK1, HSF2BP, JUNB, KIAA0586, KLHDC2, LTBP4, MAML3, NAB2, NFIA, NR3C1, PCMTD2, PHLPP1, PIGP, POLK, PRKRIP1, PSMA1, RBM17, RUNX2, SPAST, SPOP, TPCN1, TPRG1L, UBE2B, YTHDC1, ZBTB16

Column: gkt259.pdf-6-Nearest
Genes (11): ASAP1, BRD3, FBXO32, FNTA, HIBADH, OSR2, TBL1X, THSD7A, TNFRSF10B, TNRC18, ZNF395

Column: gkt259.pdf-9-Nearest
Genes (12): ADARB2, AGAP1, CNOT2, CNST, DHTKD1, GJD2, HSF2BP, NCS1, PCMTD2, SUN1, ZNF33B, ZNHIT3
